Paper: PMC8393953
Source: Rummagene, which extracts columns of genes from supplementary tables. Genes are given as human symbols even where the study used another organism, and not in the table's order.

Column: cancers-13-04103.nxml--Driver_Mutation
Genes (8): ALK BRAF EGFR ERBB2 KRAS MET RET ROS1
